Source: Rummagene, which extracts columns of genes from supplementary tables. Genes are given as human symbols even where the study used another organism, and not in the table's order.

Genes (457): AAK1, ACER2, ACVR1C, ACVR2A, ACVR2B, ACYP2, ADAMTSL3, ADARB2, ADCK1, ADCY6, ADRA2B, AKAP6, AKNA, AKT3, ALK, ALPK1, AMIGO1, ANKS1B, ARB2A, ARFRP1, ARID5B, ARL4A, ARSJ, ASB1, ASCC3, ASIC2, ATE1, ATF1, ATF2, BACH2, BBS9, BCAR1, BCL7A, BDNF, BEGAIN, BEND7, BEST1, BICD1, BIRC6, BMAL1, BPI, BRAF, BRD3, BRWD1, BSX, BTG1, BUB3, C3orf18, C3orf38, CACUL1, CADM1, CADM2, CADPS, CALCR, CAMKMT, CAMTA1, CBLN1, CBLN4, CBX1, CCDC146, CCDC171, CCDC178, CCDC68, CCDC85A, CCDC92, CCND1, CD59, CDH22, CDH8, CDK4, CDKAL1, CDKL1, CEBPG, CEP170, CEP70, CEP85L, CETN3, CHD2, CHDH, CHID1, CIZ1, CLYBL, CMIP, CNTN4, COG6, COPS2, CPEB1, CPNE4, CREB3L2, CRNKL1, CRTC3, CRY2, CSMD1, CTSH, CX3CR1, DEMA1, DGKB, DKK3, DLG2, DLK1, DMAP1, DNAH8, DNAJB4, DNAJB9, DNAJC21, DNM1, DPF3, DPYD, EBF1, EDEM3, EEF1AKMT1, EHBP1L1, ELP3, EMSY, EN1, EOGT, EP300, EPHA5, ERBB3, ERBB4, ESR1, ETAA1, ETV1, ETV3L, ETV5, EXT1, EYA2, FADS3, FAM120AOS, FAM163A, FAM171B, FAM53C, FBXL17, FBXW8, FGFR1, FHIT, FKBP1B, FLT3, FNDC3B, FOCAD, FOS, FOXO3, FOXP1, FSTL5, FTO, FUT2, GABRA2, GALNT10, GAP43, GAPVD1, GAREM1, GAS1, GGNBP2, GIPR, GLP1R, GNAQ, GNAS, GNAZ, GNRH1, GOT1, GPR83, GRID1, GRIK1, GRP, GSE1, GSTM3, GSTZ1, GTF3A, GUF1, HCRTR2, HEATR3, HERC1, HHIP, HKDC1, HLA-B, HMGXB3, HNF4G, HNRNPK, HOXA9, HPS5, HPS6, HRH1, HYAL3, IER5L, IGF1R, IL12RB1, IL20RB, IMMP2L, INO80, INPP4B, INPP5F, IQSEC1, ITGB6, ITSN1, JMJD1C, KCNH2, KCNJ6, KCNT2, KCTD15, KCTD8, KDM4C, KIF21A, KLF3, KLHL32, KREMEN1, KSR2, LARGE1, LEMD3, LEP, LEPR, LGR4, LINGO2, LMO3, LMO4, LMX1B, LRFN2, LRP1B, LRRTM4, LYZL4, MAD1L1, MAGI2, MANBA, MAP1LC3A, MAP2K1, MAP2K4, MAP3K1, MAPK3, MAPK9, MAPRE1, MAPT, MAST4, MC4R, MDGA2, MDK, MECOM, MED13L, MEST, MKLN1, MLH1, MLIP, MLXIPL, MPC1, MRPS9, MSRA, MUC15, MYO18A, MYO9A, N4BP2L2, NAV3, NCKAP5L, NDN, NDUFS1, NEGR1, NEK10, NF1, NFAT5, NFATC1, NGFR, NKX2-2, NLRC3, NMUR2, NOP56, NOSTRIN, NOX4, NPC1, NPEPL1, NPFFR1, NPY, NR5A2, NRG1, NRN1, NRP2, NRXN3, NTM, NTRK2, NUDT7, ONECUT1, OPN4, OPRK1, OPRM1, OTOL1, PAPPA2, PARD3B, PARK7, PCDH7, PCSK1, PCSK2, PDE10A, PDE3A, PDE4D, PDILT, PDXDC1, PGBD1, PGM1, PGPEP1L, PHAF1, PIK3C3, PITPNC1, PKHD1, PLA2R1, PLAU, PLCB4, PLEKHA7, PML, PNMA2, POC5, POLI, POLR3B, POM121, POM121C, POMC, PPID, PPP6R3, PRKD1, PRKG2, PRL, PRR12, PRSS8, PSMB4, PTBP2, PTCH1, PTCHD4, PTK7, PTPN14, PTPRG, PTPRM, PTPRN, PTPRS, PXMP2, RAD52, RANBP17, RARB, RASA2, RB1CC1, RBFOX2, RBKS, RBM19, RCN1, RELN, RHCG, RHOC, RIC3, RIMS2, RIT2, RMDN1, ROBO2, RPE, RPS6KA5, RPS6KC1, RTN1, RTP2, RWDD2A, SALL1, SCD, SCMH1, SDF2L1, SEC16B, SEMA4D, SEMA4G, SEMA6D, SERPING1, SETMAR, SGCZ, SGIP1, SIM1, SIRPA, SKAP1, SKOR1, SLC27A6, SLC2A4, SLC38A10, SLC41A1, SLC4A1, SMAD2, SMAD5, SMARCC1, SMG6, SNAPIN, SNRPN, SOCS1, SORCS1, SOX11, SOX5, SPAG17, SPATA33, SPINDOC, SPINT1, SPOCK3, SPPL3, SPRY4, SREK1IP1, SRSF4, SS18, SSBP3, SSTR2, STAB2, STAT1, STXBP4, STXBP6, SUGP2, SULT1A2, SUMO2, TAL1, TBCA, TCF20, TCP11, TENM2, TET2, TFAP2A, TFAP2B, THSD7B, TLR4, TMEM18, TMEM33, TMX3, TNFSF12, TNNI3K, TNRC18, TNRC6A, TNRC6B, TNS1, TOPORS, TRAF3, TRMT61B, TRPM3, TTC14, TTN, TUSC3, UBN2, UBQLN4, UIMC1, UNC45A, UNC79, VGLL2, VIPR1, VPS26B, VPS29, VRK2, WDR25, WSCD2, XPR1, YAP1, ZBTB35, ZBTB48, ZC3H4, ZC3HC1, ZFAND3, ZFHX3, ZIC1, ZNF133, ZNF142, ZNF236, ZNF462, ZNF521, ZNF536, ZNF704, ZSWIM6
Column: 41588_2026_2772_MOESM4_ESM.xlsx-13_G2G_genes-top_gene; 41588_2026_2772_MOESM4_ESM.xlsx-14_Genes_Traj-Top_gene; 41588_2026_2772_MOESM4_ESM.xlsx-22_Child-adult_effects-top_gene

Genes (421): AAK1, ACVR1C, ACVR2A, ACVR2B, ACYP2, ADAMTSL3, ADARB2, ADCK1, ADCY6, ADRA2B, AKAP6, AKNA, AKT3, ALK, ALPK1, AMIGO1, ANKS1B, ARB2A, ARFRP1, ARID5B, ARSJ, ASB1, ASCC3, ASIC2, ATE1, ATF1, ATF2, BACH2, BBS9, BCAR1, BCL7A, BDNF, BEGAIN, BEND7, BICD1, BIRC6, BMAL1, BPI, BRAF, BRD3, BRWD1, BSX, BTG1, BUB3, C3orf18, C3orf38, CACUL1, CADM1, CADM2, CADPS, CALCR, CAMKMT, CAMTA1, CBLN1, CBLN4, CBX1, CCDC146, CCDC171, CCDC178, CCDC68, CCDC85A, CCDC92, CCND1, CD59, CDH22, CDH8, CDK4, CDKAL1, CDKL1, CEBPG, CEP70, CEP85L, CETN3, CHD2, CHDH, CHID1, CIZ1, CLYBL, CMIP, CNTN4, COG6, COPS2, CPEB1, CPNE4, CREB3L2, CRNKL1, CRTC3, CRY2, CTSH, CX3CR1, DEMA1, DGKB, DKK3, DLG2, DLK1, DMAP1, DNAH8, DNAJB4, DNAJB9, DNAJC21, DNM1, DPF3, DPYD, EBF1, EDEM3, EEF1AKMT1, EHBP1L1, ELP3, EMSY, EN1, EP300, EPHA5, ERBB3, ERBB4, ESR1, ETAA1, ETV3L, ETV5, EXT1, EYA2, FADS3, FAM120AOS, FAM163A, FAM171B, FAM53C, FBXL17, FBXW8, FGFR1, FHIT, FKBP1B, FLT3, FNDC3B, FOCAD, FOS, FOXO3, FOXP1, FTO, FUT2, GABRA2, GALNT10, GAP43, GAPVD1, GAREM1, GGNBP2, GIPR, GLP1R, GNAQ, GNAS, GNAZ, GNRH1, GOT1, GPR83, GRID1, GRIK1, GRP, GSE1, GSTM3, GSTZ1, GTF3A, HCRTR2, HEATR3, HERC1, HHIP, HKDC1, HLA-B, HMGXB3, HNF4G, HOXA9, HPS5, HPS6, HRH1, HYAL3, IER5L, IGF1R, IL12RB1, IL20RB, IMMP2L, INO80, INPP4B, INPP5F, IQSEC1, ITGB6, ITSN1, JMJD1C, KCNH2, KCNJ6, KCNT2, KCTD15, KCTD8, KDM4C, KLF3, KLHL32, KREMEN1, KSR2, LARGE1, LEP, LEPR, LGR4, LINGO2, LMO3, LMO4, LMX1B, LRFN2, LRP1B, LRRTM4, LYZL4, MAD1L1, MAGI2, MANBA, MAP1LC3A, MAP2K1, MAP2K4, MAP3K1, MAPK3, MAPK9, MAPRE1, MAPT, MAST4, MC4R, MDGA2, MDK, MECOM, MEST, MKLN1, MLH1, MLIP, MLXIPL, MPC1, MRPS9, MSRA, MYO18A, MYO9A, N4BP2L2, NAV3, NCKAP5L, NDN, NDUFS1, NEGR1, NEK10, NF1, NFAT5, NFATC1, NGFR, NKX2-2, NLRC3, NMUR2, NOP56, NOSTRIN, NOX4, NPC1, NPEPL1, NPFFR1, NPY, NR5A2, NRG1, NRN1, NRP2, NRXN3, NTM, NTRK2, OPN4, OPRK1, OPRM1, OTOL1, PAPPA2, PARD3B, PARK7, PCSK1, PCSK2, PDE10A, PDE3A, PDE4D, PDILT, PDXDC1, PGBD1, PGM1, PGPEP1L, PHAF1, PIK3C3, PITPNC1, PKHD1, PLA2R1, PLAU, PLCB4, PLEKHA7, PML, PNMA2, POC5, POLI, POLR3B, POM121, POM121C, POMC, PPID, PPP6R3, PRKD1, PRKG2, PRR12, PRSS8, PSMB4, PTBP2, PTCH1, PTCHD4, PTK7, PTPN14, PTPRM, PTPRN, PTPRS, PXMP2, RAD52, RANBP17, RARB, RASA2, RB1CC1, RBFOX2, RBM19, RCN1, RELN, RHCG, RHOC, RIC3, RIMS2, RIT2, RMDN1, ROBO2, RPE, RPS6KA5, RPS6KC1, RTN1, RTP2, RWDD2A, SCD, SCMH1, SDF2L1, SEC16B, SEMA4D, SEMA4G, SEMA6D, SERPING1, SETMAR, SGCZ, SGIP1, SIRPA, SKAP1, SKOR1, SLC27A6, SLC2A4, SLC38A10, SLC41A1, SLC4A1, SMAD5, SMARCC1, SMG6, SNAPIN, SNRPN, SOCS1, SOX11, SOX5, SPAG17, SPATA33, SPINT1, SPOCK3, SPPL3, SPRY4, SREK1IP1, SRSF4, SSBP3, SSTR2, STAT1, STXBP4, SUGP2, SULT1A2, SUMO2, TAL1, TBCA, TCF20, TCP11, TENM2, TET2, TFAP2B, THSD7B, TLR4, TMEM18, TMEM33, TMX3, TNFSF12, TNNI3K, TNRC18, TNRC6A, TNRC6B, TNS1, TRAF3, TRMT61B, TRPM3, TTN, TUSC3, UBN2, UBQLN4, UIMC1, UNC79, VGLL2, VPS26B, VRK2, WDR25, WSCD2, XPR1, YAP1, ZBTB35, ZBTB48, ZC3H4, ZC3HC1, ZFAND3, ZFHX3, ZIC1, ZNF133, ZNF142, ZNF236, ZNF462, ZNF536, ZNF704, ZSWIM6
Column: 41588_2026_2772_MOESM4_ESM.xlsx-15_Child-adult_genes-top_gene

Genes (13): CTSH, DLK1, GNAS, HOXA9, MAGI2, MKLN1, NDN, NDUFS1, NLRC3, NPEPL1, NTM, SNRPN, WDR25
Column: 41588_2026_2772_MOESM4_ESM.xlsx-16_PoE_MoBa-G2G-topGene

Genes (10): CMKLR2, DLK1, HOXA4, KLF14, MAGI2, NAA60, NDN, NTM, RASGRF1, SNRPN
Column: 41588_2026_2772_MOESM4_ESM.xlsx-16_PoE_MoBa-100kb_Vicinity_Imprinted_Genes

Genes (6): ADCY3, CALCR, MC4R, MRAP2, MYH13, POMC
Column: 41588_2026_2772_MOESM4_ESM.xlsx-25_SAC10_WGS-Unnamed_0; 41588_2026_2772_MOESM4_ESM.xlsx-26_WES_Lookups-gene

Paper: PMC13754613
